Paper: PMC6251202
Source: Rummagene, which extracts columns of genes from supplementary tables. Genes are given as human symbols even where the study used another organism, and not in the table's order.

Column: 13148_2018_581_MOESM4_ESM.xlsx-Plan1-Unnamed_7
Caption: Comparison between CPP cases and pre-pubertal controls revealed **4**  Differentially methylated CpG sites between CPP and pre-pubertal control groups, with methylation differences > 10% and FDR < 0.05. (XLSX 50 kb)
Genes (209): ACOT7, ACTN1, ACTR3, ADGRB1, AK2, AKAP6, ANKRD2, ANO10, AP3M2, ASB10, ASCL2, ATG3, ATP4B, ATP8A2, B4GALT1, BCAP31, BCORL1, BDH2, C6orf47, CACNB4, CACNG4, CAMTA1, CAPN10, CARMIL2, CDC14C, CDC42EP3, CES1, CFAP65, CLIC6, CNTN1, COL5A3, COMT, CPED1, CST9, CTBP2, CYFIP1, CYP4F11, DIPK1B, DLGAP1, DLK2, DRD4, DUSP22, EFHC2, ELF4, ENPP1, ENTPD7, ESM1, EYA3, EYA4, FAM8A1, FCRLA, FERMT1, FGFRL1, FRMD4A, GAA, GALNT9, GBP2, GRB10, GRHL3, GSDMD, HERPUD2, HEYL, HLA-A, HLA-DQB1, HLA-DRB1, HOPX, HOXA3, HOXA5, HOXB7, HOXD11, HTT, IGSF9B, INPP5A, INTS11, IQGAP2, ITPKB, ITPRID1, JAKMIP3, JAM3, KATNAL1, KCNA6, KCNAB3, KIAA1614, KLHDC7B, KLHL34, KLHL35, KLRG1, KREMEN2, KRT37, KRTAP4-8, LCK, LMBRD1, LRFN1, LRP1B, LRP2, LRRK1, LRRN4, LSAMP, MACIR, MACROD2, MAD1L1, MAGI2, MAN1C1, MAPT, MCC, MCF2L, MCM9, MFHAS1, MKLN1, MLF2, MRPS18A, MTLN, MTMR1, MUCL1, MX2, MXI1, MYH7B, MYO5C, MYO7B, NEK1, NFATC1, NHSL3, NOX4, NPAS3, NPM1, NRGN, NTSR1, OR12D2, OR2V2, OR4A15, OR5D13, OSBPL10, OTOP3, OTUD5, PALD1, PCDHA6, PDZRN4, PEAR1, PF4, PLA2G4D, PLOD2, POP1, PPP2R5C, PRKG1, PRRT1, PSAPL1, PTPRCAP, PTPRN2, PURG, RABL2A, RAPGEF1, RASA3, RASGEF1C, RBFOX1, RFLNA, RGS22, ROCK2, RPS6KA2, RPTOR, RUNX1, SCN4B, SCNN1D, SDHAF3, SDK1, SEC22A, SEMA6B, SERHL2, SERPINF2, SH2B2, SLC15A3, SLC23A2, SLC25A37, SLC5A7, SLC67A1, SLC6A9, SLC9A3, SMURF1, SNTG1, SORBS2, SOX18, SPAG1, SPATA1, SPATC1L, SRPK3, SRRT, STARD13, TAF4, TBC1D16, TEKT4, TFDP3, TIGD1, TMCO4, TMEM179, TMEM86A, TOR4A, TP53BP2, TP53INP1, TP73, TRHDE, TRIM31, TTC22, TTLL10, TYRO3, UCN, UNC5A, VMP1, VPS28, YTHDC1, ZNF195

Column: 13148_2018_581_MOESM6_ESM.xlsx-Plan1-Unnamed_7
Caption: genes, and metabolism (10 genes). When comparing CPP cases with pubertal controls, we identified **6**  Differentially methylated CpG sites between CPP and pubertal control groups, with methylation differences > 10% and FDR < 0.05. (XLSX 71 kb)
Genes (297): ABR, ABT1, ACBD5, ACTR3, ADAMTS12, ADCY5, ADGRE1, ADGRL3, AHRR, ALG1, ALLC, AMPD1, ANKRD28, ANO10, APOA5, ARHGEF10, ARSB, ASCC3, ASGR2, ATG3, ATOSA, ATP11A, ATP6V1B1, ATP8A2, ATXN1, AVPR2, B4GALT1, BBS9, BCL7C, BCL9, BCORL1, C3, C6orf47, CACNA2D4, CADPS2, CAPN15, CCDC148, CDC42EP3, CDK18, CDKAL1, CELF4, CHLSN, CLCN5, CLCNKA, CLEC16A, CLIC6, CNTNAP2, COL4A2, COL5A3, COL6A1, CORO1B, CPT1C, CRTC1, CSMD1, CST9L, CTBP2, CYFIP1, DAB1, DHX15, DIP2C, DIRAS3, DLG3, DLGAP1, DLGAP2, DMXL2, DNAJC7, DUSP22, DUSP3, EGFR, EI24, EIF2AK4, EIF4A1, ENO1, ENPP1, EPHA4, ESM1, ESPNL, ESYT2, EXOC2, EXOC7, EYA3, FAM171A2, FAM50A, FBXL2, FGF12, FGFRL1, FHIP1A, FLACC1, FMN2, FNBP1, FNDC3B, FOXK2, FOXN3, FRMD4A, GABRA5, GALNT2, GALNT9, GNAS, GNG7, GNGT1, GREB1, GRHL3, GSDMD, HAPLN4, HLA-A, HLA-DOB, HLA-DPB1, HPRT1, HS3ST3A1, HS6ST2, HSBP1L1, HUS1, IFT140, IGDCC3, IGFBP5, IGSF9B, INPP5A, IP6K2, ITPRID1, IZUMO1, JMJD1C, KANSL1, KAT6B, KCNQ1, KDR, KLHDC1, KLHDC4, KLHL29, KNDC1, KPNA4, KREMEN2, KRT26, KRT37, KRT77, LMBRD1, LMF1, LOXHD1, LRP1B, LRRC20, LRRC47, LSAMP, LSP1, MACIR, MACROD2, MCF2L, MCM9, MDGA2, MEOX1, MFAP2, MKLN1, MLF2, MOG, MOSMO, MRPS15, MRPS18A, MSC, MTLN, MUCL1, MX2, MXI1, MYH7B, NAP1L5, NDUFA10, NEU4, NFIX, NFRKB, NHSL3, NLRC5, NMNAT3, NOD2, NPM1, NRXN3, NXN, OR2V2, OSBPL10, OTUD5, P3H2, P4HA1, PABPC3, PADI2, PAGE4, PARN, PCDHA6, PDE1A, PDE6B, PDGFRL, PDK3, PIGG, PIK3CD, PIWIL1, PLA2G4D, PLPP1, PNPLA8, PRDM9, PRKG1, PRRT1, PSMA7, PSMD13, PTPN12, PTPRG, PTPRN2, PURG, QTMAN, RAB11FIP2, RAB14, RASA3, RASSF9, RBMX2, REXO1, RGS12, RHEB, RHOJ, RIN3, RIPK3, RPS9, RPTOR, RRP1B, RSBN1, RSPH6A, RUNX1, SAMD12, SARAF, SCN2B, SCNN1D, SDK1, SELENBP1, SEMA3E, SERPINA1, SHANK2, SIGLEC9, SLC10A3, SLC12A9, SLC16A7, SLC23A2, SLC25A37, SLC37A1, SLC37A3, SLC38A10, SLC5A7, SLC9A3, SMOC2, SMURF1, SNTG1, SNX19, SNX25, SORCS2, SORCS3, SPAG1, SPAG17, SPATA1, SPECC1, SPINK8, SPON1, SRPK3, SRRM1, SRRT, STARD13, STRADB, STX2, SYT17, TAF4, TAF4B, TBC1D16, TDRKH, TFDP3, THEM5, TIFAB, TIGD1, TK1, TMEFF2, TMEM108, TMEM179, TMEM187, TMEM200C, TMEM218, TMEM86A, TNF, TOP1MT, TP53BP2, TRHDE, TRIO, TRMT10C, TTR, UBR2, ULK4, UNC5B, USP36, VCL, VIPR2, VMP1, VN1R5, WDR18, WDR27, WDR82, YTHDC1, ZNF195, ZZEF1
